Paper: PMC5805260
Gene lists read by software from the paper's tables and supplementary files (Rummagene). Names were converted to human gene symbols, whatever the organism studied; row order is not kept.

Column: pone.0191932.s005.docx-0-Genes_miRNA; pone.0191932.s003.docx-0-mRNA
Caption: the expression value of those selected miRNAs and mRNAs are tabulated in S3 and **S4**  Quantile normalized expression of selected mRNAs.(DOCX)  Click here for additional data file
Genes (8): TIMP1, WASF1, HSD17B12, MMP1, NME4, PKIG, CAV2, LAPTM4B
